Paper: PMC11536637
Gene lists read by software from the paper's tables and supplementary files (Rummagene). Names were converted to human gene symbols, whatever the organism studied; row order is not kept.

Column: IANN_56_2420861.nxml-Table_1-Target_pathways
Genes (26): AFP, AKT1, ALCAM, BAK1, DGCR8, FBXW7, FOXM1, HOXB7, IGF1R, JAK2, LY6E, MAP7, MET, MMP11, MMP16, MMP2, MMP9, PKM, SGPP1, SOX9, STAT3, TJP1, TLR4, VEGFA, YAP1, YY1
